Paper: PMC9189842
Source: Rummagene, which extracts columns of genes from supplementary tables. Genes are given as human symbols even where the study used another organism, and not in the table's order.

Column: jitc-2021-004210supp001.xlsx-Table_S1-Unnamed_0
Genes (29): ALPL, BST1, CD93, CEACAM3, CPPED1, CREB5, CRISPLD2, CSF3R, CXCR1, CXCR2, CYP4F3, DYSF, FCAR, FCGR3B, FPR1, FPR2, G0S2, HPSE, KCNJ15, LILRB2, MGAM, MME, PDE4B, S100A12, SIGLEC5, SLC22A4, SLC25A37, TECPR2, TNFRSF10C

Column: jitc-2021-004210supp001.xlsx-Table_S1-Unnamed_2
Genes (29): ALPL, BST1, CD93, CEACAM3, CPPED1, CREB5, CRISPLD2, CSF3R, CXCR1, CXCR2, CYP4F3, DYSF, FCAR, FCGR3B, FPR1, FPR2, G0S2, H2BC4, HPSE, KCNJ15, LILRB2, MGAM, MME, PDE4B, S100A12, SLC22A4, SLC25A37, TECPR2, TNFRSF10C

Column: jitc-2021-004210supp001.xlsx-Table_S2-Unnamed_0
Genes (38): AKT1, AKT2, ATG7, CLEC6A, CSF3, CTSG, CXCL8, CYBB, DNASE1, ELANE, ENTPD4, F3, HMGB1, IL17A, IL1B, IL6, IRAK4, ITGAM, ITGB2, KCNN3, MAPK1, MAPK3, MMP9, MPO, MTOR, PADI4, PIK3CA, PTAFR, RIPK1, RIPK3, SELP, SELPLG, SIGLEC14, TLR2, TLR4, TLR7, TLR8, TNF

Column: jitc-2021-004210supp001.xlsx-Table_S2-Unnamed_2
Genes (37): AKT1, AKT2, ATG7, CLEC6A, CSF3, CTSG, CXCL8, CYBB, ELANE, ENTPD4, F3, HMGB1, IL17A, IL1B, IL6, IRAK4, ITGAM, ITGB2, KCNN3, MAPK1, MAPK3, MMP9, MPO, MTOR, PADI4, PIK3CA, PTAFR, RIPK1, RIPK3, SELP, SELPLG, SIGLEC14, TLR2, TLR4, TLR7, TLR8, TNF

Column: jitc-2021-004210supp001.xlsx-Table_S4-Angiogenesis
Genes (41): A2M, ACVRL1, ADCY4, ADGRA2, ADGRF5, ADGRL4, APLNR, CALCRL, CDH5, CLEC14A, CLEC3B, CNRIP1, COL15A1, EBF1, ECSCR, EDNRB, EMCN, ENG, ESAM, GIMAP8, GNG11, ITGA9, JAM2, KDR, LDB2, LRRC32, MYCT1, PDGFD, PECAM1, PLVAP, PTPRB, RGS5, RHOJ, ROBO4, S1PR1, SPARCL1, TEK, TIE1, TM4SF18, VWF, ZNF423

Column: jitc-2021-004210supp001.xlsx-Table_S4-G1S
Genes (43): ATAD2, BLM, BRIP1, CASP8AP2, CCNE2, CDC45, CDC6, CDCA7, CENPU, CHAF1B, CLSPN, DSCC1, DTL, E2F8, EXO1, FEN1, GINS2, GMNN, HELLS, MCM2, MCM4, MCM5, MCM6, MSH2, NASP, PCNA, POLA1, POLD3, PRIM1, RAD51, RAD51AP1, RFC2, RPA2, RRM1, RRM2, SLBP, TIPIN, TYMS, UBR7, UHRF1, UNG, USP1, WDR76

Column: jitc-2021-004210supp001.xlsx-Table_S4-G2M
Genes (54): ANLN, ANP32E, AURKA, AURKB, BIRC5, BUB1, CBX5, CCNB2, CDC20, CDC25C, CDCA2, CDCA3, CDCA8, CDK1, CENPA, CENPE, CENPF, CKAP2, CKAP2L, CKAP5, CKS1B, CKS2, CTCF, DLGAP5, ECT2, G2E3, GAS2L3, GTSE1, HJURP, HMGB2, HMMR, JPT1, KIF11, KIF20B, KIF23, KIF2C, LBR, MKI67, NCAPD2, NDC80, NEK2, NUF2, NUSAP1, PIMREG, PSRC1, RANGAP1, SMC4, TACC3, TMPO, TOP2A, TPX2, TTK, TUBB4B, UBE2C

Column: jitc-2021-004210supp001.xlsx-Table_S4-Epithelial_to_Mesenchymal_Transition
Genes (53): AKNA, AMELX, BMP2, BMP7, CTNNB1, CUL7, DDX17, DDX5, DLG5, ENG, EPB41L5, ERBB2, FGFR1, FGFR2, FLNA, FOXF2, GSK3A, GSK3B, HGF, HIF1A, HMGA2, HNRNPAB, LEF1, LOXL2, LOXL3, MSX1, NFATC1, NOG, NOTCH1, NOTCH4, PPP3R1, PTPN21, RBPJ, RFLNB, ROCK1, ROCK2, S100A4, SACK1D, SLC39A6, SNAI1, SNAI2, SOX9, STAT3, TGFB1, TGFB2, TGFBR1, TGFBR3, TGFBR3L, TRIM28, TRIP10, WNT11, WNT4, WNT5A
